Paper: PMC12278255
Gene lists read by software from the paper's tables and supplementary files (Rummagene). Names were converted to human gene symbols, whatever the organism studied; row order is not kept.

Column: LC-025-D5LC00055F.nxml-Table_2-Gene_of_interest
Genes (13): ALK, BRAF, CD274, EGFR, ERBB2, ESR1, MET, MYC, NPY, PIK3CA, TERT, TP53, WIF1
